Paper: PMC10304233
Source: Rummagene, which extracts columns of genes from supplementary tables. Genes are given as human symbols even where the study used another organism, and not in the table's order.

Column: 12888_2023_4977_MOESM2_ESM.xlsx-Sheet2-Unnamed_0
Caption: during the current study are anonymous and are fully available without restriction as S Table-**2**  Additional file 2: S Table-2. Raw data (XLSX) that are anonymous
Genes (6): C4A, C3, C6, C2, C7, C5
